Paper: PMC4005847
Source: Rummagene, which extracts columns of genes from supplementary tables. Genes are given as human symbols even where the study used another organism, and not in the table's order.

Column: v1.xml-Table_1-Protein
Genes (8): BCL2, ATG10, ATG13, ATG5, ATG3, ATG12, UVRAG, ATG7
